Paper: PMC13591932
Source: Rummagene, which extracts columns of genes from supplementary tables. Genes are given as human symbols even where the study used another organism, and not in the table's order.

Column: 13054_2026_6174_MOESM2_ESM.docx-0-Supplemental_Table_1_Ella_Simple_Plex_assay_specifications; 13054_2026_6174_MOESM2_ESM.docx-2-Supplemental_Table_3_Correlations_of_cytokines_with_demographics; 13054_2026_6174_MOESM2_ESM.docx-6-Supplemental_Table_7_Cytokine_levels_and_PELOD-2
Genes (6): IL18, CCL22, TNFRSF1A, CCL7, IL6, CXCL9
